Gene lists read by software from the paper's tables and supplementary files (Rummagene). Names were converted to human gene symbols, whatever the organism studied; row order is not kept.

Genes (40): ABCA1, ADCY9, ALDH2, BDNF, BMP2, BUD13, C5, CDKAL1, CMIP, DNM3, ETAA1, FGFR4, FTO, GDF5, GNPDA2, GRB14, HMGA1, HMGXB4, IL1RAP, ITIH4, ITPR2, KCNJ2, KCNQ1, KLF14, LYPLAL1, MC4R, MSC, MYL2, NFE2L3, PCSK1, PLXND1, RREB1, SEC16B, SFXN2, TBCE, TBX15, TFAP2B, TMEM160, TMEM18, VEGFA
Column: srep17958-s12.xls-Sheet1-Unnamed_2; srep17958-s11.xls-Sheet1-Unnamed_2; srep17958-s9.xls-Sheet1-Unnamed_2; srep17958-s10.xls-Sheet1-Unnamed_2
Caption: Supplementary Table S11

Genes (10): ADAMTSL3, CEP120, CNPY2, EFEMP1, GNAS, HLA-DRA, HLA-DRB5, NID2, SLC22A2, SLC22A3
Column: srep17958-s13.xls-Sheet1-Unnamed_22
Caption: Supplementary Table S12

Genes (11): ADAMTSL3, CEP120, CNPY2, EFEMP1, GNAS, HLA-DRA, HLA-DRB5, NID2, SLC22A2, SLC22A3, TSC22D2
Column: srep17958-s13.xls-Sheet1-Unnamed_26
Caption: Supplementary Table S12

Genes (41): ABCA1, ADCY9, ALDH2, BDNF, BMP2, BUD13, C5, CDKAL1, CMIP, DNM3, ETAA1, FGFR4, FTO, GDF5, GNPDA2, GRB14, HMGA1, HMGXB4, IL1RAP, ITIH4, ITPR2, KCNJ2, KCNQ1, KLF14, LYPLAL1, MC4R, MSC, MYL2, NFE2L3, PCSK1, PLXND1, RREB1, SEC16B, SFXN2, SOX11, TBCE, TBX15, TFAP2B, TMEM160, TMEM18, VEGFA
Column: srep17958-s15.xls-Sheet1-Unnamed_2
Caption: Supplementary Table S14

Genes (8): ADAMTSL3, CEP120, EFEMP1, GNAS, HLA-DRB5, NID2, SLC22A2, TSC22D2
Column: srep17958.nxml--Nearby_gene
Caption: analyses examined effect sizes for differences across sex and population. Analyses stratified by sex (**Table 2**)  Newly identified loci associated with WC/WHR variation in East Asian-ancestry populations, by genderNumberWCadjBMIEFEMP1ADAMTSL3CNPYGNASWHRadjBMINID2HLA-DRB5WCnoBMICEP120TSC22D2SLC22A2

Genes (14): ADAMTS3, ADAMTSL3, CEP120, CNPY2, EFEMP1, GNAS, HLA-DRB5, IHH, NID2, PACSIN3, PLPP3, QSOX2, SLC22A2, TSC22D2
Column: srep17958-s8.xls-Sheet1-Unnamed_1; srep17958-s7.xls-Sheet1-Unnamed_1; srep17958-s6.xls-Sheet1-Unnamed_1
Caption: Supplementary Table S7

Paper: PMC4726286
